Paper: PMC10557570
Gene lists read by software from the paper's tables and supplementary files (Rummagene). Names were converted to human gene symbols, whatever the organism studied; row order is not kept.

Column: KRNB_20_2254540.nxml--Human
Caption: to be involved in processing of snoRNAs in human and yeast is summarized in **Table 1**  Factors involved in processing of snoRNAs in human and yeast——SenataxinPCF11CBCPHAXARS2ZC3H18SpliceosomeAquarius (AQR)DBR1TGS1—XRN1XRN2RNA exosomeC1DTRAMP Complex(MTR4/ZCCHC7/ PAPD5)NEXT Complex(MTR4/RBM7/ZCCHC8)LaPARNTOE1
Genes (12): C1D, DBR1, PARN, PCF11, PHAX, SRRT, SSB, TGS1, TOE1, XRN1, XRN2, ZC3H18
